Paper: PMC10144287
Source: Rummagene, which extracts columns of genes from supplementary tables. Genes are given as human symbols even where the study used another organism, and not in the table's order.

Column: ijms-24-07456.nxml--Gene
Genes (10): CD86 NOS2 CD163 THY1 ARG1 ACTA2 MRC1 HPRT1 GAPDH CD80
